Paper: PMC8891488
Gene lists read by software from the paper's tables and supplementary files (Rummagene). Names were converted to human gene symbols, whatever the organism studied; row order is not kept.

Column: Table_2.xlsx-string_interactions_4-Supplementary_Table_2_Details_of_Interaction_network_of_therapeutic_targets_for_COVID-19_at_high_confidence_scores
Caption: The STRING (48) plot ( Figure 5 , **Supplementary Table 2**)  Details of Interaction network of therapeutic targets for COVID-19 at high confidence scores  Click here for additional data file
Genes (10): AKT1, AXL, EGFR, FLT3, MAP2K2, MAP2K7, MMP2, MMP9, MTOR, PIK3CA

Column: Table_2.xlsx-string_interactions_4-Unnamed_1
Caption: The STRING (48) plot ( Figure 5 , **Supplementary Table 2**)  Details of Interaction network of therapeutic targets for COVID-19 at high confidence scores  Click here for additional data file
Genes (8): MAPK14, MMP2, MMP9, MTOR, PIK3CA, PIKFYVE, RAF1, TGFB1

Column: Table_1.xlsx-string_interactions_4-Supplementary_Table_1_Details_of_Interaction_network_of_major_proteins_involved_in_COVID-19_at_high_confidence_scores
Caption: confidence score (≥70%) cutoff to know about the protein–protein interactions ( Figure 4 , **Supplementary Table 1**)  Details of Interaction network of major proteins involved in COVID-19 at high confidence scores  Click here for additional data file
Genes (64): A2M, ACTR2, AHSG, AKT1, APOB, APOH, ATM, ATR, AXL, BAMBI, CDH1, CDK1, CDK2, CDK3, CDK5, CDK7, CHEK1, CSNK1A1L, CSNK2A1, DEPTOR, EGFR, EGR1, FERMT2, FGA, FGB, FLT3, FN1, FOS, FURIN, GABARAPL2, GSK3B, HRAS, IL10, IL6, JUN, LAMTOR1, LTBP1, MAP1LC3A, MAP1LC3B, MAP2K1, MAP2K2, MAP2K7, MAPK1, MAPK14, MAPKAPK2, MMP2, MMP9, MTOR, NBR1, OPTN, PDPK1, PIK3CA, PRKCA, PTK2B, RAF1, RICTOR, RPS6KA1, SERPINA1, SERPINE1, SHC1, SOS1, SQSTM1, TGFB1, TGFB2

Column: Table_1.xlsx-string_interactions_4-Unnamed_1
Genes (60): AHSG, APOB, APOH, ATM, ATR, BAMBI, CDH1, CDK1, CDK2, CDK3, CDK5, CDK7, CHEK1, DEPTOR, EGFR, EGR1, FGA, FGB, FN1, FOS, GSK3B, HRAS, IL10, IL6, JUN, LAMTOR1, LTBP1, MAP1LC3A, MAP1LC3B, MAP2K1, MAP2K2, MAP2K7, MAPK1, MAPK14, MAPKAPK2, MMP2, MMP9, MTOR, NBR1, OPTN, PDPK1, PIK3CA, PIKFYVE, PRKCA, PTK2B, RAF1, RICTOR, RPS6KA1, SERPINA1, SERPINE1, SHC1, SOS1, SQSTM1, SRC, TGFB1, TGFB2, TGFBR2, TNF, TSC2, TSPAN14
